Paper: PMC8702141
Source: Rummagene, which extracts columns of genes from supplementary tables. Genes are given as human symbols even where the study used another organism, and not in the table's order.

Column: medi-100-e28275.nxml--PCD_locus
Caption: of the defects involved in ciliary movements result in extremely heterogeneous clinical manifestations of PCD.[**1**]  Mutations in the genes that cause human PCDDNAI1DNAAF3(C19ORF51)DNAH5HYDINTXNDC3(NME8)DNAH11DNAI2DNAAF2(KTU)RSPH4ARSPH9DNAAF1(LRRC50)CCDC39CCDC40DNAL1CCDC103HEATR2LRRC6CCDC114DRC1ZMYND10ARMC4RSPH1DYX1C1C21orf59CCDC65 (DRC2)SPAG1CCNOCCDC151RSPH3GAS8DNAJB13TTC25PIH1D3DNAH1CFAP300LRRC56DNAH9GAS2L2MCIDASDNAH8
Genes (33): DNAL1, ODAD1, ZMYND10, DRC1, DNAAF2, LRRC56, HYDIN, CCNO, DNAH9, GAS2L2, RSPH4A, DNAAF3, RSPH9, DNAI1, DNAAF19, DNAH5, DNAH11, CCDC40, DNAI2, DNAJB13, DNAAF1, RSPH3, NME8, DRC4, DNAAF4, CCDC39, DNAAF6, DNAAF11, CFAP298, ODAD2, DNAH1, DNAAF5, ODAD3

Column: medi-100-e28275.nxml--Human_gene
Genes (35): RSPH4A, RSPH3, RSPH9, ODAD1, ODAD4, DNAJB13, DNAH5, RSPH1, DRC4, DNAL1, DNAAF6, ODAD3, ZMYND10, DRC1, CFAP300, CFAP298, HYDIN, GAS2L2, DNAH11, DNAI1, CCNO, CCDC40, DNAAF19, DNAH9, DNAAF5, SPAG1, ODAD2, DNAI2, CCDC39, LRRC56, DNAH8, MCIDAS, DNAH1, DNAAF4, DNAAF11

Column: medi-100-e28275-s001.docx-0-Genes
Genes (13): DNAH5, ODAD2, DNAAF3, ODAD1, RSPH4A, DNAAF1, DNAI2, RSPH9, CCDC40, HYDIN, NME8, DNAH11, DNAAF5
